Paper: PMC7441721
Gene lists read by software from the paper's tables and supplementary files (Rummagene). Names were converted to human gene symbols, whatever the organism studied; row order is not kept.

Column: 11658_2020_Article_231.nxml--Gene
Caption: loci on the chromosomes, with mutation analyses identifying two genes as tumor suppressors: exostosin **1**  Human EXT familyEXT1EXT2EXTL1EXTL2EXTL3
Genes (5): EXT2, EXTL1, EXTL2, EXT1, EXTL3
